Gene lists read by software from the paper's tables and supplementary files (Rummagene). Names were converted to human gene symbols, whatever the organism studied; row order is not kept.

Genes (1044): AAAS, AASS, ABAT, ABCA1, ABCA12, ABCA3, ABCA4, ABCB11, ABCC2, ABCC6, ABCD3, ABCG5, ABCG8, ABHD12, ABHD5, ACAD8, ACAD9, ACADM, ACADS, ACADSB, ACADVL, ACAT1, ACE, ACOX1, ACY1, ADA, ADAM9, ADAMTS17, ADAMTS2, ADAMTSL2, ADAMTSL4, ADSL, AGA, AGL, AGPAT2, AGPS, AGRN, AGT, AGTR1, AGXT, AHCY, AHI1, AICDA, AIPL1, AIRE, AK2, AKR1D1, ALAD, ALDH18A1, ALDH3A2, ALDH5A1, ALDH6A1, ALDH7A1, ALDH9A1, ALDOA, ALDOB, ALG12, ALG2, ALG3, ALG6, ALG8, ALG9, ALMS1, ALOX12B, ALPL, ALS2, ALX3, AMACR, AMH, AMHR2, AMN, ANGPTL3, ANO10, ANO6, ANTXR2, AP4M1, AP5Z1, APOC2, APOE, APRT, APTX, ARFGEF2, ARL13B, ARL6, ARSA, ARSB, ASAH1, ASH1L, ASL, ASPA, ASPM, ASS1, ATCAY, ATIC, ATP13A2, ATP2A1, ATP6V0A2, ATP6V0A4, ATP6V1B1, ATP7B, ATP8B1, ATPAF2, ATR, AUH, AURKC, B2M, B4GALT7, BAAT, BBS1, BBS10, BBS12, BBS2, BBS4, BBS5, BBS7, BBS9, BCKDHA, BCKDHB, BCS1L, BDNF, BFSP1, BIN1, BLM, BLNK, BLOC1S3, BPGM, BRAF, BSND, BTD, BUB1B, C1QB, C1QC, C1R, C1S, C2, C4A, C5, C9, CA2, CABP4, CACNA2D4, CAPN3, CARD9, CASP8, CASQ2, CATSPER1, CAV1, CBS, CBX2, CC2D1A, CC2D2A, CCBE1, CCT5, CD151, CD19, CD247, CD320, CD36, CD3D, CD3E, CD3G, CD40, CD79A, CD81, CD8A, CD96, CDH23, CDH3, CDK5RAP2, CEBPE, CEP152, CEP290, CERKL, CFC1, CFI, CFL2, CFTR, CHAT, CHRNG, CHST14, CHST6, CHUK, CLCF1, CLCNKB, CLDN1, CLDN14, CLDN16, CLDN19, CLEC10A, CLN3, CLN5, CLN6, CLN8, CLRN1, CNGA1, CNGA3, CNGB1, CNGB3, CNNM4, CNTN1, CNTNAP2, COG1, COG5, COG7, COG8, COL17A1, COL18A1, COL4A4, COLQ, COQ2, COQ9, COX10, COX15, COX4I2, COX6B1, CP, CPT1A, CPT2, CRB1, CRBN, CREBBP, CRLF1, CRYBB3, CSTB, CTDP1, CTDSPL, CTNS, CTSA, CTSC, CTSD, CTSK, CUBN, CUL7, CXCL10, CYB5A, CYB5R3, CYBA, CYP11A1, CYP11B1, CYP11B2, CYP17A1, CYP19A1, CYP21A2, CYP27A1, CYP27B1, CYP2R1, CYP4F22, CYP4V2, CYP7B1, CYTIP, D2HGDH, DARS2, DBH, DBT, DCAF17, DCLRE1C, DCXR, DDB2, DDC, DDR2, DDX11, DGKE, DHCR24, DHCR7, DHH, DHODH, DLAT, DLD, DLL3, DMGDH, DMTF1, DNAAF1, DNAAF2, DNAH11, DNAH5, DNAI2, DNAJC19, DNMT3B, DOK7, DOLK, DPAGT1, DPM1, DPM3, DPYD, DPYS, DRD4, DSC3, DSG4, DSP, DUOX2, DUOXA2, DYM, DYNC2H1, DYSF, ECM1, EDNRB, EFEMP2, EGF, EIF2AK3, EIF2B1, EIF2B2, EIF2B3, EIF2B4, EMG1, ENO3, ENPP1, EPB42, EPCAM, EPM2A, EPX, ERBB3, ERCC1, ERCC2, ERCC3, ERCC4, ERCC5, ERCC6, ERCC8, ESCO2, ESRRB, ETFA, ETFB, ETFDH, ETHE1, EVC, EVC2, EYS, F10, F12, F13A1, F13B, F5, F7, FA2H, FAM161A, FAM20C, FANCA, FANCC, FANCE, FANCF, FANCG, FANCI, FANCL, FANCM, FASTKD2, FBN1, FBP1, FBXO7, FERMT1, FERMT3, FGB, FGD4, FIG4, FKBP10, FKRP, FKTN, FLVCR1, FLVCR2, FOLR1, FOXE1, FOXF1, FOXI1, FOXN1, FOXRED1, FRAS1, FREM1, FREM2, FSHB, FSHR, FTCD, FTO, FUCA1, FUS, FXN, G6PC1, G6PC3, GAA, GAL3ST1, GALC, GALE, GALK1, GALNS, GALNT3, GALT, GAMT, GAN, GATM, GBA1, GBE1, GCDH, GCLC, GDAP1, GDF1, GFM1, GGCX, GGT1, GH1, GHRHR, GHSR, GJC2, GLB1, GLDC, GLE1, GLIS2, GLIS3, GLRB, GLRX5, GLUL, GM2A, GNAT2, GNMT, GNPAT, GNPTAB, GNPTG, GNRHR, GNS, GORAB, GP1BB, GP9, GPC6, GPSM2, GPX1, GRHPR, GRIK2, GRK1, GRM6, GRXCR1, GSR, GTF2H5, GUSB, GYG1, GYS1, GYS2, HADH, HADHA, HADHB, HAMP, HAX1, HBB, HES7, HEXA, HEXB, HFE, HGD, HGF, HGSNAT, HIBCH, HLCS, HMGCL, HMGCS2, HMOX1, HMX1, HOGA1, HOXA1, HOXA2, HPD, HPGD, HPS1, HPS3, HPS4, HPS6, HPSE2, HR, HSD11B2, HSD17B3, HSD17B4, HSD3B2, HSD3B7, HSPG2, HYAL1, HYCC1, HYLS1, ICOS, IDH3B, IDUA, IFNGR1, IFT80, IGF1, IGHMBP2, IGLL1, IL10RA, IL10RB, IL12B, IL1RN, IL2RA, IL7R, IMPG2, INPP5E, INSL3, INSR, INTS2, IQCB1, IRAK4, ISYNA1, ITCH, ITGA2B, ITGA6, ITGA7, ITGB3, ITGB4, IVD, IYD, JAK3, JAM3, KCNA4, KCNJ1, KCNJ10, KCNV2, KCTD7, KLK4, KMT2D, KRT18, KRT8, L2HGDH, LAMA2, LAMA4, LAMB2, LAMB3, LAMC2, LAMTOR2, LCA5, LCAT, LDHA, LDLRAP1, LEP, LEPR, LFNG, LHFPL5, LHX3, LIFR, LIG4, LIM2, LIPA, LIPH, LMAN1, LMBRD1, LMF1, LOXHD1, LPAR6, LPIN1, LPIN2, LRAT, LRIG1, LRP4, LRPPRC, LRRC51, LTBP3, LTBP4, LTC4S, LYST, MAN2B1, MANBA, MAPK10, MARCKS, MARVELD2, MASP2, MC2R, MCCC1, MCCC2, MCEE, MCF2L, MCFD2, MCOLN1, MCPH1, MED17, MED25, MEFV, MESP2, MFRP, MFSD8, MGP, MKKS, MKS1, MLC1, MLPH, MMAA, MMAB, MMACHC, MMADHC, MMP2, MMP25, MMP9, MOCS1, MOCS2, MOGAT2, MOGS, MPDU1, MPLKIP, MPO, MPV17, MPZL2, MRAP, MRO, MRPS16, MRPS22, MS4A1, MSRB3, MTA3, MTHFR, MTMR2, MTPAP, MTR, MTRFR, MTRR, MTTP, MUC1, MUSK, MUTYH, MYD88, MYL4, MYO15A, MYO3A, MYO5A, MYO5B, NAGA, NAGLU, NAGS, NBN, NCF1, NCF2, NDRG1, NDUFA11, NDUFA2, NDUFAF2, NDUFAF3, NDUFAF4, NDUFAF5, NDUFAF6, NDUFS1, NDUFS2, NDUFS3, NDUFS4, NDUFS6, NDUFS7, NDUFS8, NDUFV1, NDUFV2, NEB, NEK1, NEK8, NEU1, NEUROG3, NGF, NHEJ1, NHLRC1, NHP2, NIPAL4, NKX2-6, NKX3-2, NLRP7, NME8, NODAL, NOLC1, NOP10, NPC1, NPC2, NPHP1, NPHP3, NPHP4, NPHS1, NPHS2, NPR2, NRXN1, NT5C3A, NT5E, NUBPL, NUP62, NXPH2, OAT, OBSL1, OCA2, OCLN, OGDH, OTOA, OTOF, OXCT1, P2RY12, P3H1, PAH, PAPSS2, PARK7, PAX8, PCBD1, PCCA, PCCB, PCDH15, PCK2, PCNT, PCSK1, PDE6A, PDE6C, PDE6G, PDHB, PDP1, PDSS1, PDSS2, PDX1, PDYN, PEA15, PEPD, PEX1, PEX10, PEX14, PEX16, PEX19, PEX2, PEX26, PEX3, PEX5, PEX6, PEX7, PFKM, PGAM2, PGM1, PHGDH, PHKB, PHKG2, PHOX2A, PHYH, PIGM, PINK1, PIP5K1C, PKHD1, PKP1, PLA2G4A, PLA2G6, PLCB1, PLCE1, PLEKHG5, PLEKHM1, PLG, PLOD1, PLOD2, PLOD3, PMM2, PNKP, PNLIP, PNPLA2, PNPLA6, PNPO, PODXL, POLQ, POLR1C, POMC, POMGNT1, POMP, POMT1, POMT2, POR, POSTN, PPIB, PPP1R3A, PPP1R3B, PPP3CB, PPT1, PRCD, PRF1, PRG4, PRICKLE1, PRKRA, PROK1, PROKR2, PROM1, PROP1, PRSS12, PRX, PSAP, PSAT1, PSEN1, PSMA7, PSPH, PTF1A, PTPN14, PTPRC, PTPRQ, PTS, PUS1, PYCR1, PYGL, PYGM, QDPR, RAB23, RAB27A, RAB3GAP2, RAD50, RAG1, RAG2, RARS2, RAX, RBM28, RD3, RDH12, RDH5, RDX, RELN, REN, RFT1, RGS9BP, RHAG, RLBP1, RNASEH2A, RNASEH2B, RNASEH2C, RNASET2, RNF168, ROBO3, RPE65, RPGRIP1, RPGRIP1L, RPIA, RSPH4A, RSPH9, RSPO1, RSPO4, RXFP2, SACS, SAG, SAMD9, SAMHD1, SAR1B, SBDS, SBF2, SC5D, SCARB2, SCO1, SCO2, SDHA, SDHAF1, SEC23A, SEC23B, SECISBP2, SERPINA1, SERPINA6, SERPINB6, SERPINE1, SERPINF2, SETX, SFTPB, SGCA, SGCB, SGCG, SGSH, SH3PXD2B, SI, SIL1, SIX6, SLC10A2, SLC11A2, SLC12A1, SLC12A6, SLC17A5, SLC19A2, SLC19A3, SLC22A12, SLC22A3, SLC22A5, SLC25A12, SLC25A13, SLC25A15, SLC25A19, SLC25A20, SLC25A22, SLC25A3, SLC25A38, SLC26A1, SLC26A5, SLC29A3, SLC2A2, SLC33A1, SLC34A2, SLC34A3, SLC35C1, SLC35D1, SLC36A2, SLC37A4, SLC39A13, SLC39A4, SLC3A1, SLC45A2, SLC46A1, SLC4A11, SLC4A4, SLC50A1, SLC52A3, SLC5A1, SLC5A2, SLC5A5, SLC6A19, SLC6A5, SLC7A7, SLURP1, SMARCAL1, SMN1, SMPD1, SNAI2, SNAP29, SOBP, SOST, SP110, SPATA7, SPG11, SPG21, SPG7, SPINK5, SPINT2, SRD5A2, SRD5A3, ST14, ST3GAL5, STAR, STAT1, STIL, STIM1, STRA6, STRADA, STRC, STX11, STXBP2, SUCLA2, SUCLG1, SUMF1, SUOX, SURF1, SYCP2, TACR1, TACSTD2, TALDO1, TAP1, TAP2, TAPBP, TAT, TBC1D24, TBCE, TBX15, TBX19, TBXAS1, TCAP, TCIRG1, TCN2, TDP1, TF, TFF1, TFR2, TG, TGFB1, TGM1, TGM5, TH, TINAGL1, TJP2, TMC1, TMC6, TMC8, TMEM126A, TMEM216, TMEM67, TMEM70, TMIE, TMPRSS15, TMPRSS3, TMPRSS6, TNFRSF11B, TNFRSF13C, TNFSF11, TNNT1, TOPORS, TPO, TPP1, TPRN, TRAF4, TRAPPC9, TREM2, TRH, TRHR, TRIM32, TRIM37, TRIOBP, TRIP11, TRMU, TRPM1, TRPM6, TSC1, TSEN2, TSEN34, TSEN54, TSFM, TSHB, TSPYL1, TTC8, TTPA, TUBA8, TUFM, TULP1, TUSC3, TYK2, TYMP, TYR, TYROBP, TYRP1, UBR1, UMPS, UNC13D, UNG, UPB1, UQCRB, UQCRQ, UROC1, UROS, USH1C, USH1G, USH2A, VDR, VIPAS39, VLDLR, VPS13A, VPS13B, VPS33B, VRK1, VSIG2, VSX1, VSX2, WDPCP, WDR35, WDR62, WDR72, WNT10A, WNT10B, WNT3, WNT7A, WRN, XDH, XPA, XPC, XPNPEP3, YARS2, ZAP70, ZFP36, ZFP57, ZFYVE26, ZMPSTE24, ZNF160, ZNF384, ZNF513, ZNF592
Column: 41467_2020_20087_MOESM11_ESM.xlsx-Supplementary_Data_8B-OMIM_recessive
Caption: S-LDSC. We determined that the non-coding annotations retained the bulk of the overall signals (**8**)  Supplementary Dataset 8

Genes (361): OR10A2, OR10A3, OR10A4, OR10A5, OR10A6, OR10A7, OR10AD1, OR10AG1, OR10C1, OR10G3, OR10G4, OR10G7, OR10G8, OR10G9, OR10H1, OR10H2, OR10H3, OR10H4, OR10H5, OR10J1, OR10J5, OR10K1, OR10K2, OR10P1, OR10Q1, OR10R2, OR10T2, OR10V1, OR10W1, OR10X1, OR10Z1, OR11A1, OR11G2, OR11H1, OR11H12, OR11H4, OR11H6, OR11L1, OR12D3, OR13A1, OR13C2, OR13C3, OR13C4, OR13C5, OR13C8, OR13C9, OR13D1, OR13F1, OR13G1, OR13J1, OR14A16, OR14C36, OR14I1, OR14J1, OR1A1, OR1A2, OR1C1, OR1D2, OR1D4, OR1D5, OR1E1, OR1E2, OR1F1, OR1G1, OR1I1, OR1J1, OR1J2, OR1J4, OR1K1, OR1L1, OR1L3, OR1L4, OR1L6, OR1L8, OR1M1, OR1N1, OR1N2, OR1Q1, OR1S1, OR1S2, OR2A1, OR2A12, OR2A14, OR2A2, OR2A25, OR2A4, OR2A42, OR2A5, OR2A7, OR2AE1, OR2AG1, OR2AG2, OR2AK2, OR2AP1, OR2AT4, OR2B11, OR2B2, OR2B3, OR2B6, OR2C1, OR2C3, OR2D2, OR2D3, OR2F1, OR2F2, OR2G2, OR2G3, OR2G6, OR2H1, OR2H2, OR2J1, OR2J2, OR2J3, OR2K2, OR2L13, OR2L2, OR2L3, OR2L5, OR2L8, OR2M2, OR2M3, OR2M4, OR2M5, OR2M7, OR2S2, OR2T1, OR2T10, OR2T11, OR2T2, OR2T29, OR2T3, OR2T34, OR2T35, OR2T4, OR2T5, OR2T6, OR2T8, OR2V1, OR2V2, OR2W1, OR2W3, OR2Y1, OR2Z1, OR3A1, OR3A2, OR3A3, OR4A15, OR4A16, OR4A47, OR4A5, OR4B1, OR4C11, OR4C12, OR4C15, OR4C16, OR4C3, OR4C46, OR4C5, OR4C6, OR4D1, OR4D10, OR4D11, OR4D2, OR4D5, OR4D6, OR4D9, OR4E1, OR4E2, OR4F15, OR4F16, OR4F17, OR4F21, OR4F5, OR4F6, OR4K1, OR4K13, OR4K14, OR4K15, OR4K17, OR4K2, OR4K3, OR4K5, OR4L1, OR4M1, OR4M2, OR4N2, OR4N4, OR4N5, OR4P4, OR4Q3, OR4S1, OR4S2, OR4X1, OR4X2, OR51A2, OR51A4, OR51B2, OR51B4, OR51B5, OR51B6, OR51D1, OR51E1, OR51E2, OR51F1, OR51F2, OR51G1, OR51G2, OR51I1, OR51I2, OR51L1, OR51M1, OR51Q1, OR51S1, OR51T1, OR51V1, OR52A1, OR52A5, OR52B2, OR52B4, OR52B6, OR52D1, OR52E1, OR52E2, OR52E4, OR52E6, OR52E8, OR52H1, OR52I1, OR52I2, OR52J3, OR52K1, OR52K2, OR52L1, OR52M1, OR52N1, OR52N2, OR52N4, OR52N5, OR52R1, OR52W1, OR56A1, OR56A3, OR56A4, OR56B1, OR56B4, OR5A1, OR5A2, OR5AC2, OR5AK2, OR5AL1, OR5AN1, OR5AP2, OR5AR1, OR5AS1, OR5AU1, OR5B12, OR5B17, OR5B2, OR5B21, OR5B3, OR5C1, OR5D13, OR5D14, OR5D16, OR5D18, OR5F1, OR5H1, OR5H14, OR5H2, OR5H6, OR5I1, OR5J2, OR5K1, OR5K2, OR5K3, OR5K4, OR5L1, OR5M1, OR5M10, OR5M11, OR5M8, OR5M9, OR5P2, OR5P3, OR5T1, OR5T2, OR5T3, OR5V1, OR5W2, OR6A2, OR6B1, OR6B2, OR6B3, OR6C1, OR6C2, OR6C3, OR6C4, OR6C6, OR6C65, OR6C68, OR6C70, OR6C74, OR6C75, OR6C76, OR6F1, OR6J1, OR6K2, OR6K3, OR6K6, OR6M1, OR6N1, OR6N2, OR6P1, OR6Q1, OR6S1, OR6T1, OR6V1, OR6X1, OR6Y1, OR7A10, OR7A17, OR7A5, OR7C1, OR7C2, OR7D2, OR7D4, OR7E24, OR7G1, OR7G2, OR7G3, OR8A1, OR8B12, OR8B2, OR8B3, OR8B4, OR8B8, OR8D1, OR8D2, OR8D4, OR8G1, OR8G5, OR8H1, OR8H2, OR8H3, OR8I2, OR8J1, OR8J3, OR8K1, OR8K3, OR8K5, OR8S1, OR8U1, OR8U3, OR9A2, OR9A4, OR9G1, OR9G4, OR9I1, OR9K2, OR9Q1, OR9Q2
Column: 41467_2020_20087_MOESM11_ESM.xlsx-Supplementary_Data_8B-Olfactory
Caption: S-LDSC. We determined that the non-coding annotations retained the bulk of the overall signals (**8**)  Supplementary Dataset 8

Genes (594): A1CF, AADACL4, ACSM2B, ACTL9, ACTRT2, ADAD1, ADAM2, ADAM30, AFM, AGXT2, AICDA, ALPI, ALPP, ALX3, AMY1A, ANKRD30A, ANKRD31, ANKRD66, APOA5, ARL6, ASB10, ASB17, ASCL3, ASCL4, ASIC5, ASZ1, ATP5MGL, ATP6V1G3, ATXN7L3, AVP, BARHL2, BHLHA9, BMP10, BOD1L2, BOLL, BPIFA3, BPIFB3, BPIFB6, BRD1, BSPH1, BTG4, C11orf42, C16orf78, C16orf90, C1orf185, C1orf94, C20orf173, C2orf78, C4orf17, C4orf51, C7orf33, C9orf57, CABP2, CABP5, CAGE1, CALCA, CASR, CATSPERH, CCDC166, CCDC172, CCDC177, CCDC179, CCDC182, CCDC198, CCER1, CCL1, CCN1, CD1C, CDH9, CDKL4, CDRT15L2, CFAP141, CFC1B, CFHR2, CFHR5, CGB1, CHAT, CHD1, CHST14, CIMAP1A, CIMIP1, CKS1B, CLDN17, CLDN24, CLDN25, CLRN2, CLRN3, CNBD1, CPB2, CPLX4, CREB3L1, CRH, CRISP1, CRX, CRYBA2, CSH1, CSH2, CSN2, CSN3, CST11, CTCFL, CTXN2, CYP11B1, CYP11B2, DAO, DCAF1, DCAF4L2, DDI1, DDX47, DEFA1, DEFA1B, DEFA5, DEFA6, DEFB119, DEFB125, DEFB126, DEFB131A, DEFB131B, DEFB135, DLL4, DMBX1, DNAJB9, DNMT3L, DNTT, DPPA2, DPPA3, DPPA5, DPRX, DYDC1, EFCAB3, ENAM, ENTHD1, EPGN, EPYC, ETV3L, EVI2B, EVX2, EXOC1L, FABP9, FAM25C, FAM25G, FBXL19, FBXO47, FGF19, FGF21, FGF23, FGF6, FOXB1, FOXB2, FOXD1, FOXD4L3, FOXD4L5, FOXR1, FREY1, FRG2B, FRG2C, FTMT, GABRR3, GAPDHS, GARIN4, GAST, GCG, GCM2, GHSR, GIP, GJA10, GJA8, GJD4, GKN2, GLYATL3, GMCL2, GNGT1, GOLGA6A, GPR139, GPR148, GPR152, GPR171, GPR25, GPR31, GPX5, GPX6, GRAPL, GRIN1, GRXCR2, GSC2, GUCA2A, GYPA, H1-1, H1-5, H1-6, H2AC1, H2AC21, H2BC26, H3-4, HBG1, HDGFL1, HES3, HESX1, HIRA, HK3, HMHB1, HMX2, HNF4G, HNRNPCL1, HNRNPCL4, HORMAD2, HOXD12, HOXD4, HTN1, HTN3, HTR3D, HTR3E, IAPP, ID1, IFNA1, IFNA13, IFNA21, IFNA8, IFNB1, IFNG, IFNK, IFNL1, IFNL2, IFNL3, IFNW1, IL17A, IL21, IL22, IL22RA2, IL23R, IL26, IL3, IL31, IL5, INS, INSM2, IQCF1, IQCF5, KCNK18, KCNU1, KIF2B, KIRREL2, KMT2D, KPNB1, KRT25, KRT26, KRT28, KRT82, KRT9, KRTAP1-3, KRTAP10-1, KRTAP10-10, KRTAP10-11, KRTAP10-12, KRTAP10-3, KRTAP10-4, KRTAP10-5, KRTAP10-7, KRTAP10-8, KRTAP10-9, KRTAP12-1, KRTAP12-2, KRTAP12-3, KRTAP13-1, KRTAP17-1, KRTAP19-1, KRTAP19-3, KRTAP19-5, KRTAP19-8, KRTAP2-1, KRTAP2-4, KRTAP21-2, KRTAP24-1, KRTAP26-1, KRTAP29-1, KRTAP3-1, KRTAP3-3, KRTAP4-11, KRTAP4-2, KRTAP4-5, KRTAP4-7, KRTAP4-8, KRTAP5-3, KRTAP5-6, KRTAP9-2, KRTAP9-3, KRTAP9-8, KRTAP9-9, LACRT, LCE1A, LCE1B, LCE2B, LCE2C, LCT, LELP1, LGALS13, LGALS14, LGALS16, LHFPL4, LIN28A, LPO, LRRC26, LRRC72, LY6G6D, LY6L, LYZL2, MAGEL2, MARS2, MBD3L1, MBD3L3, MC3R, MCCD1, MED13L, MFRP, MLANA, MMP13, MOS, MRGPRX4, MRPL30, MS4A13, MSGN1, MT1B, MT1HL1, MUC17, MUC19, MUC5AC, MYF5, MYH4, MYH8, MYL10, MYLK3, MYZAP, NANOGNB, NBPF4, NCR2, NEUROD1, NEUROG1, NEUROG3, NICOL1, NKX2-4, NLRP5, NMS, NOBOX, NOTCH3, NOX3, NPBWR2, NPVF, NR1D1, NUTM2F, NXPH2, NXPH3, OCSTAMP, OOSP2, OPALIN, OPRD1, OR10A3, OR10A4, OR10A7, OR10G2, OR10G3, OR10G4, OR10H5, OR10J1, OR11G2, OR11H4, OR11H6, OR13C3, OR13C9, OR1D2, OR1F1, OR1G1, OR1J1, OR1L3, OR1N1, OR2AK2, OR2B6, OR2D2, OR2D3, OR2F1, OR2F2, OR2G6, OR2H1, OR2J3, OR2M4, OR2T2, OR2T27, OR2T5, OR3A3, OR4C6, OR4D1, OR4D5, OR4D6, OR4F5, OR51B4, OR51G2, OR51I1, OR51M1, OR51S1, OR52A1, OR52B2, OR52B4, OR52B6, OR52D1, OR52E4, OR52H1, OR52L1, OR52M1, OR52W1, OR56A3, OR56A4, OR56B1, OR5A1, OR5AC2, OR5B12, OR5B2, OR5B21, OR5C1, OR5H14, OR5H2, OR5H6, OR5J2, OR5K4, OR5V1, OR6A2, OR6B1, OR6C2, OR6C74, OR6M1, OR6S1, OR6T1, OR6V1, OR9A2, OR9G4, OTP, PANX3, PATE3, PAX2, PAX4, PAX7, PCBP2, PFN3, PGA4, PGA5, PLET1, PLSCR5, PMCH, PNLIP, POLQ, POTEB, POTEB2, POTEG, POTEH, POU4F2, PPIAL4G, PPP1R42, PRAMEF10, PRAMEF12, PRDM13, PRDM14, PRDM9, PRG3, PRM2, PRODH2, PROP1, PRPF40B, PRR23E, PSG11, PSG3, PSKH2, PTCRA, PTH, R3HDML, RAX, RBM12B, RFPL3, RGSL1, RHO, RNASE12, RNASE8, RPEL1, RPL10L, RPTN, RTL1, SAMD7, SCEL, SCGB1D4, SCP2D1, SEMG2, SEPTIN14, SEZ6, SFR1, SI, SLC17A6, SLC22A24, SLC22A6, SLC22A8, SLC25A31, SLC32A1, SLC35G3, SLC6A18, SNRPG, SOX14, SPACA1, SPATA31D1, SPATA31D3, SPATA31E1, SPDYE2B, SPDYE4, SPDYE6, SPO11, SPP2, SPRR4, SPZ1, SRSF11, STATH, STH, SUN5, SYCP1, TAAR2, TAS2R38, TAS2R40, TAS2R41, TAS2R42, TAS2R8, TBC1D28, TBPL2, TBR1, TBX21, TCF23, TCHHL1, TERB2, TEX36, TEX46, TGM6, TLX1, TMCO2, TMCO5A, TMEM114, TMEM174, TMEM202, TMEM207, TMEM210, TMEM239, TNF, TOP2A, TOPAZ1, TP53TG3, TP53TG3B, TRHR, TRIM43, TRIM43B, TRIM49B, TRIM51, TRIM60, TRIM67, TRIML1, TRPC7, TSGA13, TSPO2, TSSK1B, TWNK, TXNDC8, TYR, TYROBP, UBQLN3, UGT2A1, UGT2B10, UGT3A1, UNCX, USP17L1, USP17L3, USP17L4, USP17L8, VAX1, VHLL, VN1R2, VN1R4, VPREB1, VRTN, WFDC10A, WFDC8, YTHDC1, ZAR1L, ZC2HC1B, ZC3H11D, ZG16, ZMYM6, ZNF35, ZNF479, ZNF679, ZNF705A, ZNF735, ZNRF4, ZZZ3
Column: 41467_2020_20087_MOESM11_ESM.xlsx-Supplementary_Data_8B-eQTL_deficient
Caption: S-LDSC. We determined that the non-coding annotations retained the bulk of the overall signals (**8**)  Supplementary Dataset 8

Genes (1765): A1BG, AADACL3, ABCC3, ABCF2, ABCF3, ABHD11, ABHD15, ABHD4, ABHD5, ABHD6, ABI3, ABRACL, ACAA1, ACAP1, ACKR2, ACOT12, ACP2, ACSBG1, ACSL3, ACSS2, ACTN3, ACVR1, ADAM12, ADAM20, ADAM8, ADAMTS17, ADAMTS19, ADCY1, ADCY2, ADCY6, ADGRB3, ADGRF1, ADGRF5, ADH1C, ADORA2B, ADPRS, ADRB1, ADRM1, AEBP1, AFM, AGAP6, AGTPBP1, AGXT2, AHR, AIFM3, AKAP1, AKAP19, AKR1C4, ALCAM, ALDH16A1, ALDH1L1, ALDH1L2, ALDH2, ALDH3A1, ALDOC, ALKBH4, ALOX5, AMHR2, AMT, ANAPC15, ANAPC7, ANGPTL3, ANK1, ANK3, ANKEF1, ANKRD12, ANKRD16, ANKRD24, ANKRD46, ANKRD53, ANKRD54, ANO8, ANP32D, APAF1, APCS, APH1A, APLP2, APOL4, AQP12A, AQP4, ARCN1, ARFGAP1, ARHGAP29, ARHGAP8, ARHGAP9, ARHGDIB, ARHGEF1, ARHGEF15, ARHGEF7, ARID4A, ARID5A, ARL16, ARL3, ARL6IP5, ARL8A, ARMC1, ARRDC4, ASAP2, ASB1, ASB10, ASB8, ASPM, ASTE1, ASXL1, ATAD2B, ATG13, ATP1A2, ATP1A4, ATP2B1, ATP5MC2, ATP5PF, ATP6V0D2, ATP6V1C2, ATP6V1D, ATP8A2, ATRN, AVIL, AXIN2, AZIN2, B3GALT1, B3GAT2, B3GLCT, B4GALNT2, B4GALT5, BAMBI, BARX1, BATF, BBC3, BBS9, BCAS3, BCL2L12, BCL2L2, BEND3, BET1L, BFAR, BLMH, BLZF1, BMP2, BMP2K, BMPR1B, BNIP1, BORCS6, BORCS7, BRCA1, BRD4, BRD9, BRF2, BRI3, BRICD5, BRINP2, BROX, BRPF1, BSCL2, BTN2A2, BUD31, C16orf46, C16orf86, C17orf75, C19orf44, C1QA, C1QTNF6, C1orf141, C1orf198, C1orf74, C20orf141, C20orf173, C2orf69, C4BPA, C6, C6orf163, C8orf82, C9orf78, CA4, CA9, CABLES1, CACHD1, CACNA1E, CACNA1S, CACNG6, CALB2, CALCA, CALCOCO1, CAMKV, CAMTA1, CANT1, CAPN15, CAPN5, CAPSL, CAPZB, CARD10, CARHSP1, CATSPER2, CBL, CBLL1, CBX4, CBY1, CBY3, CC2D2B, CCDC106, CCDC121, CCDC134, CCDC137, CCDC181, CCDC186, CCDC24, CCDC47, CCDC50, CCDC80, CCDC93, CCL17, CCL22, CCL25, CCL7, CCND3, CCNF, CCNG1, CCNT2, CD163, CD2, CD200, CD300C, CD34, CD37, CD48, CD80, CD84, CD86, CDADC1, CDC14B, CDH1, CDH10, CDH17, CDH8, CDH9, CDHR5, CDK14, CDK2, CDK3, CDK9, CDKAL1, CDKN2B, CDKN3, CEBPZ, CELA2B, CEMIP, CENPB, CENPC, CEP120, CEP131, CEP170, CEP192, CEP57L1, CEP85L, CERKL, CERS2, CES5A, CFAP300, CFAP410, CFAP44, CGREF1, CHCHD10, CHD3, CHD6, CHFR, CHPF, CHRFAM7A, CHRNA9, CHRND, CHTF18, CIAO2A, CIAO3, CIB2, CIB4, CINP, CIT, CLCA2, CLDN11, CLEC18B, CLEC3A, CLEC4E, CLEC4G, CLIP1, CLIP3, CLIP4, CLMB, CLMP, CLRN3, CLUH, CLUL1, CNBD1, CNGA3, CNMD, CNN1, CNNM4, CNR1, CNTLN, CNTNAP1, CNTNAP5, COA1, COL12A1, COL19A1, COL4A1, COL4A4, COL6A3, COL9A1, COQ5, CORO2A, COTL1, COX18, COX5A, COXFA4L2, CPB1, CPNE6, CPO, CPSF2, CRB3, CREB1, CRHR1, CRKL, CRTAC1, CRYBA2, CRYGA, CRYZL1, CSAD, CSF3, CSMD2, CSNK1D, CSRNP1, CSRP3, CSTA, CSTF1, CTBS, CTRC, CTSG, CTSK, CTTN, CTTNBP2NL, CUL2, CUL4A, CUL7, CUL9, CWC15, CXCL5, CYB5B, CYP11A1, CYP1A1, CYP2C8, CYP2C9, CYP2D6, CYSTM1, CYTIP, DAAM2, DACT3, DAD1, DAPK2, DARS2, DAXX, DBNL, DCAF15, DCAF17, DDR1, DDTL, DDX20, DDX6, DECR1, DEF8, DEFA1, DEFB127, DENND2A, DEPP1, DERL2, DERL3, DGCR8, DGKA, DHFR2, DHODH, DHRS1, DHX57, DIAPH1, DIO1, DIRAS2, DLD, DLG2, DLG4, DMBT1, DMGDH, DMP1, DNAAF19, DNAI7, DNAJA3, DNAJB7, DNAJC21, DNAJC27, DNASE2B, DNM1, DNMT1, DNPEP, DNPH1, DNTTIP2, DOK4, DOP1A, DPH5, DPY19L3, DPYSL2, DR1, DRC11, DRC9, DRD3, DSTN, DTX2, DTX4, DUS1L, DUS4L, DUSP15, DYNAP, DYNC1LI2, DYNC2H1, DYRK1B, DZIP1, E2F4, EAF1, EBF1, EDF1, EEF1AKMT2, EEF2KMT, EEFSEC, EFCAB9, EFCC1, EFL1, EHD1, EHD3, EIF2A, EIF2AK4, EIF3D, EIF3J, EIF4E3, EIF4EBP2, EIF4H, ELF2, ELF3, ELMO2, ELOB, ELP6, EMC6, EML3, EMP1, ENKD1, ENO1, ENOSF1, ENTPD1, ENTPD2, ENTPD5, EOGT, EOMES, EP300, EPAS1, EPB41, EPB42, EPCAM, EPDR1, EPHA6, EPPK1, ERCC6, ERH, ERI3, ESR2, ESS2, ETF1, ETV4, EXOC4, EXOC7, EXOSC6, EXOSC9, EXT2, F10, F11R, F2RL1, FABP2, FABP3, FAF2, FAM107B, FAM110B, FAM111A, FAM149A, FAM161A, FAM162A, FAM170B, FAM171B, FAM181B, FAM227A, FAM91A1, FAR1, FARSA, FARSB, FASTKD2, FBXL17, FBXL18, FBXL19, FBXL5, FBXL6, FBXO3, FBXO48, FBXW12, FCHO1, FDFT1, FER, FGA, FGF12, FGL1, FGL2, FHIP2A, FHL2, FIS1, FITM1, FKBP14, FKBP1A, FLOT1, FLT3LG, FNBP4, FNDC1, FNDC11, FOCAD, FOXB2, FOXC1, FOXD4, FOXL2NB, FOXN3, FOXO3, FRA10AC1, FRAS1, FRAT2, FSD1, FSHB, FUT7, FXR2, FZD3, G3BP2, GABRR1, GALK1, GALK2, GALM, GALNT12, GALNT9, GALR3, GAPDH, GARS1, GAS2L1, GATB, GBE1, GBGT1, GCA, GCN1, GDF6, GDF7, GDPD3, GEMIN2, GEMIN6, GFM1, GFPT2, GFRA1, GGPS1, GHR, GHSR, GIMAP2, GJB7, GLI2, GLI3, GLP1R, GLRB, GLS, GMEB1, GNA12, GNA13, GNAI2, GNAZ, GNB1L, GNG13, GPATCH1, GPATCH2, GPI, GPLD1, GPR137B, GPR155, GPR19, GPR20, GPR37L1, GRAP2, GRAPL, GRHL2, GRINA, GRIP1, GRM3, GRXCR2, GSDMA, GSDMB, GSTO1, GSTO2, GSTZ1, GTF2B, GTF3C3, GTPBP1, GUCA1C, GULP1, GYPB, GZMK, GZMM, H2AC20, H2AJ, H2BC13, HACE1, HACL2, HADH, HAGHL, HAO1, HARS1, HARS2, HBQ1, HDAC1, HDAC2, HDAC3, HDAC7, HDC, HEATR5A, HEBP1, HHIPL1, HIRIP3, HIVEP2, HK1, HLA-B, HLA-DRB1, HLA-DRB5, HLX, HMGCLL1, HMGXB3, HMGXB4, HMMR, HNF4A, HNRNPA2B1, HNRNPR, HOGA1, HORMAD1, HOXA6, HOXA9, HOXB13, HOXC10, HOXD4, HR, HS1BP3, HSD17B4, HSP90AB1, HSPA13, HSPA9, HSPB3, HSPE1, HTR6, HTRA3, IBSP, ICAM2, ICAM4, IDH1, IFI16, IFI44, IFNA1, IFNA6, IFNA8, IFNG, IFNLR1, IFT25, IGF2BP3, IGFBPL1, IGLL1, IKBIP, IL10, IL11RA, IL21R, ILDR1, INTS13, IPO7, IPO9, IQCN, IRF2, IRF2BP1, IRF5, IRGC, ITFG2, ITGA4, ITGB8, ITPRIP, IVD, JCHAIN, JMJD8, KANK3, KANK4, KASH5, KAT2A, KATNA1, KATNAL1, KCNA3, KCNIP1, KCNIP2, KCNJ14, KCNJ2, KCNMB1, KCNMB3, KCNN4, KCNT2, KCTD7, KCTD9, KDM4C, KDM5A, KDSR, KEL, KGD4, KHDC1, KHDC4, KIAA0513, KIAA0586, KIAA0930, KIAA1217, KICS2, KIDINS220, KIR2DL1, KIR2DS4, KIRREL2, KLF2, KLF7, KLHDC7A, KLHDC9, KLHL22, KLHL42, KLRG1, KMT2A, KMT5B, KNL1, KRI1, KRR1, KRTAP10-3, KRTAP12-4, KRTAP19-3, KRTAP20-2, KRTAP3-1, KRTAP5-2, KRTAP9-3, KXD1, KYAT1, KYNU, L3MBTL2, L3MBTL3, LAMP3, LAMTOR2, LAMTOR5, LARP7, LBX1, LCA5, LCE2A, LCLAT1, LCN2, LDAF1, LDB2, LDHB, LEAP2, LEFTY1, LEPROTL1, LGALS13, LGALS4, LGALS7B, LGI1, LGI3, LGR4, LGR6, LHX2, LIFR, LIPA, LIPF, LIPG, LKAAEAR1, LLPH, LMAN2, LMBR1L, LMBRD1, LMNB2, LMO4, LMO7, LMOD3, LMX1A, LONRF1, LRATD1, LRCH4, LRRC30, LRRC31, LRRC3B, LRRC47, LRRC59, LRRC61, LRRC66, LRRC74B, LRRC8A, LRRN1, LRRTM2, LSAMP, LSM11, LVRN, LY6G5B, LY6G5C, LY9, LYRM4, LYVE1, LYZL1, MACF1, MACO1, MAGOH, MAN1A1, MAN2A1, MAP3K1, MAP3K8, MAPK11, MAPK6, MARCKSL1, MATN4, MAX, MBD1, MBNL2, MBOAT7, MCAM, MCCC1, MCF2L, MCOLN3, MCRS1, MDH1, ME1, ME2, MECOM, MED12L, MED15, MED23, MED4, MED7, MED8, MED9, MEF2D, MEGF6, MEP1B, MESD, METAP2, METTL23, METTL26, MFAP2, MFGE8, MFN1, MFNG, MGST2, MICAL2, MIEF1, MINDY1, MIPOL1, MLEC, MLKL, MLX, MMD, MMP12, MMP20, MMUT, MOB3C, MOGAT1, MON1A, MPDU1, MRGPRF, MRI1, MRO, MRPL19, MRPL2, MRPL47, MRPL51, MRPL52, MRPS18C, MSANTD2, MSGN1, MSLN, MSX2, MT1H, MT3, MTERF3, MTG1, MTHFD1, MTHFS, MTMR14, MTMR3, MTMR6, MUC1, MUC19, MYBL2, MYCL, MYDGF, MYH14, MYH15, MYH3, MYH7, MYL1, MYL12B, MYNN, MYO18A, MYORG, N4BP2L1, NAA25, NADK2, NALF1, NAP1L1, NASP, NAXE, NCBP1, NCBP3, NCCRP1, NCEH1, NCKAP1L, NCOA2, NDC1, NDE1, NDFIP1, NDUFAF1, NDUFAF4, NDUFAF5, NDUFB10, NDUFB3, NDUFB7, NDUFS7, NDUFS8, NDUFV2, NEIL3, NEK4, NEK6, NEK9, NEMF, NENF, NET1, NETO2, NEU2, NEUROG2, NFATC1, NFATC3, NFKBIE, NGB, NGDN, NGFR, NHERF1, NID2, NIPAL4, NKAIN4, NKX2-4, NLK, NLRP2, NLRX1, NMI, NMT1, NOBOX, NOTCH2, NPHP1, NPIPB13, NR1D1, NR2F1, NRDC, NRGN, NRN1, NSA2, NSD1, NSG1, NSG2, NT5C1A, NT5DC4, NTF4, NTN1, NTS, NUBP2, NUCKS1, NUF2, NUP153, NUP50, NUP62, NUTM2F, NXPE3, OAS3, OAT, OBP2B, OBSCN, OCIAD2, ODAPH, ODF2L, OR13J1, OR1I1, OR1Q1, OR2A14, OR2G6, OR2T4, OR4D11, OR4F21, OR4F29, OR4K5, OR4N2, OR51I1, OR52D1, OR52I2, OR5P2, OR6B1, OR6C6, OR6X1, OR7A17, OR7A5, OR7C1, OR7C2, OR8J3, ORC4, OSGEP, OSR1, OTOP3, OVOL2, OXSM, P4HB, PA2G4, PABPC1, PABPN1, PACRG, PACSIN2, PAK1IP1, PALB2, PAM, PANX1, PAPLN, PAPSS2, PAQR5, PAQR6, PAQR7, PARP4, PAX1, PCBD1, PCBP1, PCCB, PCDH15, PCGF3, PCNX1, PCSK4, PDC, PDCD11, PDCL2, PDE3A, PDE4DIP, PDE6A, PDE6H, PDE8A, PDGFRB, PDHX, PDILT, PDK1, PEAK3, PECR, PELI3, PEX16, PEX5L, PGAP1, PGCKA1, PGF, PGM3, PGPEP1, PGPEP1L, PHACTR3, PHC1, PHLDB3, PHOX2A, PIDD1, PIGM, PIGV, PIGZ, PIK3C2G, PIK3R2, PIK3R5, PILRB, PIM1, PIP4K2B, PIP5K1A, PITPNB, PITPNM2, PITX1, PIWIL1, PKP1, PLA2G4B, PLA2G6, PLAAT1, PLAC8, PLAU, PLEK, PLEKHA2, PLEKHF2, PLEKHH3, PLEKHN1, PLK4, PLS1, PLTP, PLXNC1, PNISR, POC5, POLA2, POLM, POLR1A, POLR1B, POLR2C, POLR2K, POLR3F, POLR3G, POP5, POPDC3, POTEF, POTEI, POU2F1, PPIE, PPM1N, PPP1R12A, PPP1R14A, PPP2R1B, PPP2R3A, PRAP1, PRDM1, PRDX1, PREX1, PREX2, PRG2, PRG4, PRH2, PRIM2, PRKACG, PRKCQ, PRKD2, PRKD3, PRKG2, PRM2, PRMT3, PROK1, PROKR2, PRPF8, PRR5, PRRC2C, PRRG2, PRRT4, PRSS35, PRXL2B, PSEN1, PSEN2, PSMA7, PSMB5, PSMC5, PSMD2, PSMD3, PSMD8, PSTK, PSTPIP1, PTAFR, PTAR1, PTBP1, PTCD2, PTCH2, PTCHD4, PTGES3, PTGFRN, PTGR3, PTGS1, PTPN14, PTPN21, PTPN7, PTPRU, PTPRZ1, PUS10, PUS7L, PVR, PXDN, PXMP4, PXT1, PYDC2, PYROXD2, QPCT, QPRT, QSOX1, QTRT2, RAB17, RAB32, RAB33B, RAB3GAP1, RAB43, RAB6C, RABGGTB, RAD23B, RAD50, RAMP2, RAP1GAP, RAPGEF4, RAPGEF6, RARA, RARB, RASA4, RASAL2, RASD2, RASL10A, RASL12, RASSF9, RBAK, RBL2, RBM18, RBM25, RBM28, RBMS1, RCAN3, RCN1, RD3, REDIC1, REL, RELB, RERGL, RESP18, RGPD8, RGR, RGS1, RGS21, RGSL1, RHBDL1, RHEB, RHO, RHOG, RHPN1, RIC3, RIMBP2, RIN3, RIT2, RNASE8, RNASEL, RNF112, RNF115, RNF121, RNF126, RNF145, RNF149, RNF150, RNF152, RNF167, RNF20, RNF220, RNF26, RNF32, RNF34, RNF38, RNF5, RNF6, RNLS, ROBO4, RPAIN, RPL10L, RPL11, RPL18, RPL22, RPL23, RPL31, RPL7, RPLP2, RPP38, RPS3, RPS6, RPS6KA5, RPS8, RRAD, RRAS2, RRP9, RSAD1, RSAD2, RSF1, RSKR, RSRC2, RSRP1, RUBCN, RXFP1, S100A12, S100A14, SAA4, SACK1F, SACS, SAMD10, SAP30, SAR1B, SARAF, SAXO2, SBK1, SBNO1, SBSPON, SCAF11, SCG3, SCGB1C1, SCN1B, SCN3A, SCN4B, SCNN1D, SCPEP1, SCT, SCYL2, SDC4, SDE2, SDF4, SDHAF4, SDK1, SDR39U1, SEC14L4, SEC14L5, SECISBP2, SECISBP2L, SELP, SEMA3D, SEMA4B, SEPHS1, SERP1, SERPINA12, SERPINA9, SET, SETBP1, SETDB2, SF3B3, SFRP5, SFXN1, SGIP1, SGK3, SGSM2, SH2B1, SH2B2, SH2D2A, SH3GL3, SH3RF2, SH3TC2, SH3YL1, SHKBP1, SKAP1, SLAIN1, SLC12A8, SLC14A2, SLC15A3, SLC16A12, SLC16A5, SLC17A2, SLC17A5, SLC17A6, SLC18A2, SLC19A2, SLC19A3, SLC1A2, SLC20A1, SLC23A1, SLC24A4, SLC25A30, SLC25A37, SLC26A11, SLC26A4, SLC26A8, SLC26A9, SLC27A2, SLC2A13, SLC2A6, SLC30A9, SLC35E3, SLC35H1, SLC37A1, SLC38A7, SLC39A4, SLC39A5, SLC3A2, SLC44A2, SLC51A, SLC5A12, SLC5A6, SLC67A1, SLC6A1, SLC7A4, SLC7A5, SLC7A6, SLC7A8, SMAD7, SMAD9, SMAP2, SMARCA4, SMCO1, SMG9, SMOC1, SMPD2, SNAP47, SNCA, SNORC, SNRPA, SNRPD1, SNRPE, SNW1, SNX10, SNX27, SNX4, SNX5, SOAT2, SOD1, SORBS1, SORCS3, SORD, SOS2, SPACA3, SPAG16, SPAG8, SPATA31F1, SPATA7, SPCS2, SPCS3, SPDYE2, SPEG, SPHK2, SPINK8, SPMIP3, SPOCK3, SPRY2, SPTB, SPTBN5, SREK1IP1, SRF, SRP68, SRR, SRRM1, SRRM4, SRSF3, SRSF5, SSBP1, SSBP4, SSH1, SSTR4, ST6GALNAC2, ST6GALNAC5, ST8SIA1, ST8SIA4, STAG1, STARD5, STAT6, STK10, STK11, STMN4, STRIP1, STX12, STX4, STXBP1, STXBP2, SUCLG2, SULF1, SULT4A1, SUMF1, SUPT3H, SUPT4H1, SUSD1, SWT1, SYCP1, SYDE2, SYF2, SYNGAP1, SYNGR1, SYNGR3, SYNJ2, SYNPO, SYNPO2, SYT3, SYTL3, TAAR9, TAB1, TAB2, TAC3, TAF1A, TAF7, TAF8, TANK, TAP1, TAS2R1, TAS2R60, TASOR2, TBC1D13, TBC1D20, TBC1D24, TBC1D30, TBC1D31, TBC1D4, TBCCD1, TBCEL, TBX10, TBX5, TCHH, TCHP, TCL1A, TCOF1, TCP11L1, TCTN2, TDRP, TECR, TEF, TENM2, TENT4A, TENT5B, TEP1, TERF2, TEX14, TFAM, TFAP2A, TFF2, TFG, TH, THADA, THBS2, THBS4, THRAP3, THUMPD3, THYN1, TIA1, TIGAR, TIGD1, TIMCC, TIMELESS, TIMM21, TINAG, TIPARP, TIPIN, TK2, TKTL2, TLCD5, TM2D1, TM6SF2, TMC7, TMCC3, TMED1, TMED8, TMEM106A, TMEM106C, TMEM132D, TMEM134, TMEM139, TMEM179, TMEM184B, TMEM218, TMEM245, TMEM270, TMEM41A, TMEM51, TMEM52, TMEM88, TMOD2, TMPRSS11B, TMPRSS15, TMUB2, TMX3, TNFAIP6, TNFAIP8, TNFSF4, TNIK, TNIP2, TNNI3, TNPO1, TNRC6A, TNS1, TOB2, TOE1, TOGARAM1, TOM1L1, TOR2A, TP53AIP1, TPGS2, TPSG1, TPX2, TRAFD1, TRAPPC3, TRAPPC4, TRAT1, TRIM14, TRIM21, TRIM39, TRIM56, TRIM58, TRIO, TRIOBP, TRIP10, TRMT6, TRMT9B, TRPC1, TRPM3, TRPV4, TRUB1, TSC2, TSEN2, TSHB, TSLIG3C, TSPAN8, TSPO, TSTD2, TTC21B, TTC31, TTC33, TTC39A, TTF1, TTI1, TTLL12, TTLL2, TTLL9, TUBA1A, TUBB1, TUBE1, TUBG2, TULP1, TUSC2, TVP23B, TXLNA, TYK2, UBAP2L, UBE2B, UBE2J1, UBE2M, UBE2O, UBE2W, UBQLNL, UBR2, UBR3, UBR7, UBTD2, UBTF, UBXN10, UBXN11, UBXN7, UCK1, UEVLD, UFM1, UGGT1, UHRF2, ULK2, UNC13D, UNC45B, UNC5B, UNG, UQCRFS1, URB1, URB2, URI1, USF1, USF2, USF3, USO1, USP10, USP17L7, USP24, USP34, USP35, USP46, USP7, USP8, UTP11, UXS1, VAC14, VAMP1, VASH2, VASN, VASP, VAX2, VCL, VCP, VDAC3, VDR, VPS9D1, VRTN, VSTM2L, VSTM4, VWA1, VWA2, VWA5B2, VWA8, VWF, WASF2, WASHC3, WDR49, WDR59, WDR62, WDR7, WDR76, WDR83, WDR88, WDR91, WFDC2, WFDC3, WHRN, WIPF1, WIZ, WNT10B, WNT3, WNT3A, WNT4, WRN, WSCD2, WWC1, WWC2, XCL2, YARS1, YIF1A, YPEL3, YTHDF3, YWHAE, YWHAH, ZBED3, ZBTB14, ZBTB2, ZBTB25, ZBTB40, ZBTB42, ZC2HC1B, ZC3H11A, ZC3H12D, ZC3HC1, ZCWPW2, ZDHHC2, ZDHHC3, ZFAT, ZFP2, ZFP36, ZGLP1, ZGRF1, ZIK1, ZKSCAN1, ZNF10, ZNF112, ZNF132, ZNF133, ZNF14, ZNF141, ZNF174, ZNF22, ZNF28, ZNF292, ZNF326, ZNF331, ZNF337, ZNF345, ZNF365, ZNF395, ZNF436, ZNF439, ZNF44, ZNF446, ZNF454, ZNF473, ZNF483, ZNF496, ZNF557, ZNF559, ZNF569, ZNF573, ZNF574, ZNF628, ZNF671, ZNF705A, ZNF717, ZNF784, ZNF791, ZNF80, ZNF800, ZNF814, ZNF846, ZNF875, ZP2, ZSCAN5B, ZSWIM5, ZSWIM9, ZUP1
Column: 41467_2020_20087_MOESM11_ESM.xlsx-Supplementary_Data_8B-Greene_thyroid
Caption: S-LDSC. We determined that the non-coding annotations retained the bulk of the overall signals (**8**)  Supplementary Dataset 8

Paper: PMC7721881 (part 2 of 81)
